Gene lists read by software from the paper's tables and supplementary files (Rummagene). Names were converted to human gene symbols, whatever the organism studied; row order is not kept.

Genes (9): LRP2 ABCA1 LIPA PLTP PCSK9 SCARB1 CYP27A1 APOE APOC1
Column: sciadv.adp6164_sm.pdf-2-Unnamed_2

Paper: PMC11808924
